Paper: PMC8275157
Source: Rummagene, which extracts columns of genes from supplementary tables. Genes are given as human symbols even where the study used another organism, and not in the table's order.

Column: ijn-16-4579.nxml--Formulations
Caption: USP dissolution apparatus. Figure 10 represents an extrapolation of Ezetimibe released from LUMN and **Table 4**  Correlation Co-Efficient (R2) and Release Exponent (n) of Various Kinetic ModelsZero orderR2F1F2F3F4F9F10F11F12
Genes (6): F12, F9, F10, F2, F3, F11
